Source: Rummagene, which extracts columns of genes from supplementary tables. Genes are given as human symbols even where the study used another organism, and not in the table's order.

Genes (24): RHEX, LYST, CR1, GPAT4, COLEC12, CCL26, TNFRSF21, CYP2C19, SELL, FFAR3, UNC13A, KYNU, RPUSD3, LRP2, RPTOR, GALNTL6, LAPTM4B, PRKAR2B, PKHD1, FLVCR2, CNBP, DEFA4, TFPI, HRH1
Column: spectrum.02516-22-s0002.xlsx-S6-Unnamed_3

Paper: PMC9927238
